Source: Rummagene, which extracts columns of genes from supplementary tables. Genes are given as human symbols even where the study used another organism, and not in the table's order.

Genes (8): CBR1, IGF1, IGF2, PTGES, PTGES2, PTGS1, PTGS2, RBP4
Column: 1471-2164-14-45.nxml--Gene
Caption: synthesis. The expression levels and functions of the candidate genes are listed in Table **2**  Differentially expressed genes in the endometrium that may affect sow prolificacyERPTGS1PTGS2PTGESPTGES2CBR1CBR2RBP4UFIGF1− Control and differentiation of the uterus for blastocyst implantation [52].IGF2HB-EGFFGF7/KGF

Genes (6): CST3, PLTP, PTGES, PTGS2, RBP4, TIMP1
Column: 1471-2164-14-45-S10.xls-Sheet1-Gene
Caption: and LL pigs. The detailed information about these genes was listed in Additional file **10**  Additional file 10: Table S7 The details of the eight genes for qPCR  Click here for file

Paper: PMC3610143
